Paper: PMC9501226
Gene lists read by software from the paper's tables and supplementary files (Rummagene). Names were converted to human gene symbols, whatever the organism studied; row order is not kept.

Column: ijms-23-10823.nxml--Tumor_Type
Caption: while it acts as an oncogenic factor in LUAD, ovarian cancer, and hematological malignancies (**Table 1**)  Roles of miR-149-5p in different human cancersTCMMP9CCL18MAPK1GIT1LeukemiaAKT2ChondrosarcomaHCCLRIG2AKT1MAP2K1WT1circNRIP1YWHAZHuRLDHACCDC6STAT3MAP3K3INHBALINC00460TNKSFOXM1BGNTGFB2p53TGF-βIGF2BP1CDK6circ_0000654NFIBLung cancerMyD88HNRNPA1ATG5DCLK1IL-6B3GNT3BCSLC1A5SHMT2FGF5CDT1has_circ_0075341SOX4PRDX6circ_CELSR1MST1 and SAV1XIAPhsa_circ_0061140RGS17CCT3RCCcirc_100146
Genes (37): XIAP MMP9 AKT2 B3GNT3 RGS17 FGF5 CCL18 MAP2K1 ATG5 DCLK1 INHBA PRDX6 IL6 STAT3 TGFB2 MAPK1 LRIG2 AKT1 IGF2BP1 LDHA SHMT2 CDK6 WT1 HNRNPA1 HYCC1 FOXM1 SOX4 CDT1 CCT3 SLC1A5 MAP3K3 YWHAZ GIT1 BGN TNKS CCDC6 NFIB
